Paper: PMC3953206
Source: Rummagene, which extracts columns of genes from supplementary tables. Genes are given as human symbols even where the study used another organism, and not in the table's order.

Column: pone.0090856.pdf-1-Gene
Genes (6): ABCA1 ABCG1 CD36 DDIT3 IL6 TNF
